Paper: PMC13679619
Source: Rummagene, which extracts columns of genes from supplementary tables. Genes are given as human symbols even where the study used another organism, and not in the table's order.

Column: mmc2.xlsx-Sheet1-symbol
Genes (593): ADM, ALKBH5, FAAH, CD22, AFF3, THBS2, HOXC11, DRAM1, ATP5MC3, STEAP3, AARS1, SAMTOR, PCNA, NUDT11, RBM15, SLC11A1, ITGA7, CYFIP1, MT3, ZNF423, PRKAR2B, FGFR2, SLC22A6, LARP1, TBC1D5, PHKG1, FLNC, HOXB2, PCDHB12, HDGF, DISP2, KRT19, PRKAA2, CCR2, MSI1, YTHDC1, CAVIN1, IL17B, EIF4A2, ADAMTSL4, TCTA, INHBB, CBS, IL4I1, PPARGC1A, NKX3-1, ACVR2A, CX3CL1, OXTR, NOL3, RRAGB, ZNF22, SAT1, PPP2CB, NFIL3, ZBTB16, PDGFRA, TRIM22, NCKAP5, MKI67, FHDC1, FGF14, CD163, LIF, DNAI3, PHYHIP, ANGPTL1, APOBEC3F, GRB10, MYCN, BPIFB2, IL17D, RYR3, DCP2, FHL2, CPNE9, SNAI2, TNNT1, ZSCAN20, SCG3, CHGB, ALOX12B, MRM2, DES, ULK1, TPI1, NELL1, DAPK2, MX1, PLD3, MRRF, KHNYN, GABARAP, SUV39H2, PGF, VAV3, SERPINE2, FANCA, SERPINA3, SP1, MAP2K3, ICAM1, P4HB, FXYD6, ITGA6, RGS16, AFTPH, RPS9, RCAN2, CCN3, IRS2, E2F1, NCBP1, LHX2, HK3, NOX4, FZD3, TRIM13, HK2, PGM1, ALOX5AP, HES6, ECE2, YWHAZ, MMP1, ALDOB, HSPB1, EIF3D, ASF1A, BDH1, MMP9, CASP8, PIK3CA, RB1CC1, SIRPD, HSPA1A, GDF11, RUBCNL, GNL1, PLAT, MLPH, ADAMDEC1, HOXB7, SH2B2, STMN1, IBSP, ARMC10, FN1, CRLF1, LRRTM2, FREM3, GCLM, MDK, SLC12A4, GIT2, AQP7, UBE2N, C5AR1, LYVE1, LDHB, MAP1LC3A, ALDH7A1, FOSL2, CYGB, LASP1NB, PON2, MSN, CALCOCO2, CHD7, NRG1, HCK, TSPAN3, NUDT16, NSUN4, PAX6, SLC2A4, SLC30A7, SDHAF3, TRIM38, WT1, CA9, LNPEP, HNF4G, TBC1D19, MNX1, KCNF1, PRKN, OSMR, ARG1, MEOX2, ANXA1, LPAR5, JUN, RAB33B, EIF4E1B, MED29, IGFBP2, NFE2L2, POSTN, BET1, NCAM2, CDK4, MT1E, TSHR, HLF, IQSEC1, FTO, GRIA2, MSTN, DKK3, TMEM237, MCF2, LOXL3, HOXA11, ATG10, ZNF217, CTSD, CKMT1B, RPL12, HSP90AB1, IGFBP3, TNFRSF1A, ACSL1, GRN, MROH8, FBXO17, LEP, ARF4, HSPBAP1, SLC25A48, HMGCR, HOXC10, LPIN3, NAGA, EIF3L, SLC2A3, PNRC2, PARVB, CHI3L1, AIF1, CCL18, CD14, PROM1, GADD45A, GPX7, CPE, MTMR14, SP110, PICALM, ANG, MUL1, FLII, LHX6, DSG2, PML, ADI1, DIRAS3, ADCY3, IL24, SPP1, IL10, LSM12, PGK1, PRRG1, IGF2BP2, ITPRIPL1, CCL2, XRCC2, TAGLN2, BID, COL1A1, COL4A1, DUSP10, PRKCB, SOD2, GPR162, YTHDF2, MMP2, RRM2, CDC26, SLC27A3, JAG1, VIM, MBP, MAPK8, ATP2A1, NLRC5, FAM162A, TCIRG1, BMP2, TMEM26, CFH, PDE8B, AURKA, GCDH, CDH6, JPH3, ABCG2, NEDD9, LUZP2, PYGB, GHR, STAT1, PKM, DGCR8, KLHDC1, LGALS8, GSK3B, RAP1B, BCL2A1, GEMIN5, MEPE, CTIF, PHB2, TRMT112, SOCS3, GRIA3, PABPC3, XIRP2, CMTM3, PACSIN1, PTEN, SOCS1, GPNMB, SCG5, MAD2L1, HSPA5, FKBP5, RRAGA, MYBPH, PDGFA, OTP, ARHGAP32, BTN2A2, AKR1C2, AIMP1, CCND1, GSTT1, HSBP1, KCNJ10, NR1D1, CARHSP1, AGO2, TRIM5, S100A9, RAD18, SNUPN, HIP1R, FGF2, THBS3, TOP2A, GUCA1A, FANCD2, RDM1, POLE3, MELK, LPCAT3, MSH2, ALCAM, BRCA2, ERCC1, PON1, AGT, HOXA5, MAPK3, HMX1, APOBEC3C, PTPRN2, CST4, MYD88, BCL3, DRG2, LRRC10, NETO2, GRAP2, MTDH, GNS, PLA2G5, GNMT, GLIPR1L1, ST6GAL2, ARHGAP12, FCER1G, BIRC5, SEMA3G, CXCL10, LIFR, ATF5, SLC25A19, MMP14, CAV1, CDC20, ASNS, NPC1, CD5, TTF2, GALM, HSPA1B, SUPT20H, PSMC2, YTHDF1, PPP2R5A, SLC41A2, WDR4, TNC, NSUN7, CISD1, KIF11, CDKN2A, SDC2, RPL36A, OLFM1, ENPP2, RUNX1, SPATA6, EGFR, GADD45G, HOXD10, UBQLN4, RFPL4B, SFXN4, IFIT5, LDHA, SUCLG1, IKBKE, BMI1, HERC5, ZKSCAN3, FOXO3, MT1X, SDR16C5, NDUFB2, GCLC, CD37, NEFL, TGFB1, EFNB2, RHOC, ABCC3, UBE2NL, ELN, HAVCR2, PLOD1, ATL1, ENO1, SMOC1, PAK1, AHR, YTHDF3, CORO6, STEAP2, PRKCQ, LY6E, RNF212, IL10RB, PPARG, MET, CALCRL, LMAN2L, SFRP4, LENG9, CXCL1, EMC2, ETV2, ISG20, PCDHB8, RPS19, METTL1, CYB561D2, CABP4, AQP3, LBH, NOP2, C11orf71, OCLN, CCNE1, STC1, PDK2, ITGA3, S100A8, GATA5, WEE1, HPX, DRC2, CLEC5A, TIMM17A, TMEM233, FKBP1B, DPP4, TP73, DKK1, ALOX5, SCN3A, AMIGO2, GAPDH, ELF5, RTP5, SCARA3, CDC6, PIK3CB, RBMX, ATG16L2, WTAP, SEMA6B, ZNF117, C1S, MTPN, GKN1, PTPN2, SLC9A1, VTI1B, SNCA, FZD7, IL17RA, COL4A2, PLOD2, SFRP1, MAP3K14, KCNB1, ITGB7, ABL1, IGLL5, PDK3, C10orf88, PDPN, EYA3, IL13RA2, RTN4, NSUN6, ANPEP, STAM, RANBP17, FDPS, CD86, TIMP4, FCGR2B, COMT, EIF4G3, RCSD1, SPATS2L, SSTR3, ID4, SEZ6L, CFAP100, CDKN1C, CCNA1, IL6, INSL3, IRF9, PI15, TERT, ABCA5, VEGFA, LOXL1, COL3A1, KHDRBS2, TRIM67, CDK2, MAP3K1, S100A4, PKLR, MAPK8IP1, ECHS1, IGFBPL1, PDK4, RNF10, C1QC, ELF4, DYNLT3, KCNN4, ARHGAP39, FERMT1, RPA3, TTYH3, TBX5, HOXD11, NSUN5, CD44, NCOA4, EDNRB, EDNRA, HOXB4, POM121, WNT6, TGFBR2, IGF2BP3, SDC1, CCL7, HOXA13, PXDN, DDAH2, ATP6V1E1, GALR2

Column: mmc3.xlsx-Sheet1-id
Genes (698): RNFT2, TP53I3, ACBD6, H2AX, AKR1D1, UBE2S, TAF1A, TCF20, ADAMTS13, SOCS5, ZNF623, CEP152, EHD3, GLYATL1, FCN2, VSX1, ATP6V1F, FBP1, AUNIP, GDI1, PSMD14, GBA3, RPIA, E2F1, SKA3, IL17RC, E2F8, ANLN, OLIG2, OIT3, UCK2, CCNB1, USP39, ASAP1, CBX3, TUFT1, POLA1, EIF4A3, CCIN, SENP1, EXOSC9, CMSS1, SRSF2, C6, SRSF12, LCE3E, VIPR1, CPAP, RBM8A, CYP2A13, TNXB, CLTRN, VBP1, CD4, GPSM2, CHEK1, SPDL1, NRAS, BLM, CTSV, ASPM, ERN2, POLE, ADAMTS9, ILF2, ACTL6A, HSPB1, MAN1C1, SAE1, RANBP1, AADAT, CCT6A, RSPO3, ROBO1, PARPBP, GLIS2, SLC38A6, WDR53, TRAIP, UGP2, SGO2, FERRY3, NUF2, FANCC, CD209, SCNM1, AMHR2, CPSF6, BCKDHA, DNAJC2, NME2, NOP58, CLEC1B, EPCIP, ZMAT2, RIPOR3, RACGAP1, STAB2, CNDP1, CEP170, NAT2, GTPBP4, GAS2L3, TTC13, PAK1IP1, TRIM11, RAN, RFX5, RAD51AP1, MZT1, UGT2B28, SLC4A1AP, UTP18, ZNF385B, AFM, EFCAB3, SLC26A2, KCNK5, CDC7, CETP, TRIM37, BORA, SMC2, C7orf57, MCM4, CDC50B, SNRPA, FAM149A, GPR146, FABP5, GDPD1, SANBR, MRPL9, SLC52A1, NVL, BUB1, AURKA, HAO2, ZBTB35, ENOPH1, LAGE3, LYSMD4, RHBDL1, INTS8, RDH8, RFC4, MMS22L, NDC80, TWF1, FIRRM, FAM131C, CCL24, PLGLB1, C1RL, RAB26, GLMP, NANOS1, POLE2, SMAD6, E2F7, CLEC4G, NR2C2AP, FAM180A, CENPU, ITGB3BP, NUDCD1, ZWILCH, ZUP1, GLYAT, CDHR2, MAF, SULT1A4, YRDC, CBX8, CDCA2, PPIL1, SULT1A1, USP37, CDC25C, TH, SLC22A1, ADRA1A, DDX27, ACTG2, PTTG1, HNRNPA3, TMPO, SPATA18, TCF19, TM6SF2, HLTF, CCDC85A, KIF4A, DEPDC1, NXF3, QSER1, TOP2A, MSRA, CWC27, RPL19, KIF5B, ALDH1B1, EPPIN-WFDC6, TMEM237, LYSMD1, RAD51C, TBCE, NXT1, PLK4, CCNA2, GINS3, TBC1D10B, HAAO, HAT1, MCM6, GOT2, FAHD2A, FBXL19, HELLS, LCAT, MKI67, TAF5L, CORO1C, SLC35D1, SAP30, CDCA5, MOGAT2, SHCBP1, E2F6, MIDEAS, RRP15, MFRP, TAF6, PRIM2, ARHGEF39, KIF20B, TIGD7, SH3BP2, C5orf34, ABAT, CNOT11, ITGA2, TP53BP2, ALDH2, AGGF1, NCAPG2, ESCO2, NOX4, ESRRG, FANCI, ANGPT2, KLKB1, DBH, TDRKH, DCDC1, CCT4, GIPR, DDX39A, CD63, SLC35F5, MASTL, EFNB3, CDC6, DYNLL1, HECTD2, PDCL, NIT2, POLR3F, ACADS, WDTC1, NT5DC2, RPS20, DIAPH3, GPRIN1, TRIP4, SHMT1, RAD50, YTHDF1, YWHAH, ABCC5, TBCA, RUMY4, CKS2, OTX2, NSD2, SUCO, TUBA1B, MDK, RDH16, SLC5A2, MYO19, APOLD1, CCDC77, DPF3, CYB561D1, EID2B, CYP2C18, APAF1, CLRN3, CLEC4M, KIF15, MINK1, MSL3B, ARVCF, HILPDA, DHRS1, YWHAQ, HMGN4, ARHGAP30, CRHBP, CENPM, TRMT10C, PRRT1, COPS7B, IYD, VPS72, CENPE, NETO2, NOC3L, H2AC16, SGO1, FAM111B, UBE2T, GAR1, CYP39A1, CNIH4, EN2, UBA2, CLIC1, CENPK, FGFBP3, CAMSAP2, SCGB1A1, NUP205, MMUT, DSCC1, IGFBP4, CAP2, PNO1, ACAA1, GTF2E1, SLC9A5, RTBDN, RFPL1, RIT1, CKAP5, GNL3, PPP1R35, RRM2, TRAPPC14, MCAM, CYP2C9, ICE1, HNRNPU, ZBTB2, RPH3AL, IFT80, KLC4, ANKRD27, GMFB, SOCS7, RBM34, SLC41A2, KIF11, CCNB2, GHSR, SRD5A2, LMNB1, CYP4F2, FBXL14, DTYMK, COLEC10, NEK2, SIX3, TDP1, BMPER, TRMT112, TIPIN, SULT1A2, MYL12B, HMGCL, KIF14, INMT, DNAH2, HYPK, DNMT3B, SASS6, ZBED4, BDH2, ZCCHC24, GABPB1, ABHD2, NEIL3, RPLP1, KBTBD2, PPIA, DNASE1L3, EVPL, MFSD2A, NOL7, HJURP, SMC4, PBK, SNX16, MMP1, ECT2, NIFK, DBF4, PEA15, RDH5, UCN2, SORL1, TTK, TUBG2, ANGPTL6, SAMD10, SRSF3, NGF, FANCG, RIOK1, MAMSTR, CBX1, GMPS, NCAPG, OR2H1, MCM10, CKAP2L, LTV1, ACKR5, VTI1A, CAMK2B, SACK1D, LMF1, CYP2A6, CENPI, GPD1, ECHS1, TEF, UBE2C, TICRR, OXER1, PTTG2, UNC13D, CHTOP, KIF2A, GNA13, DNTT, ZGPAT, JPT1, CENPH, CDKN3, ADGRG7, INCENP, ZNF189, PSMD4, SLC46A3, PRR5, PTBP3, GPR158, ELOC, RSRC1, GDF2, MASP1, BZW2, ARHGAP11A, NXPE2, MRO, NAT9, GNAO1, KNSTRN, ZNF146, PGLYRP2, PZP, BORCS8-MEF2B, KCNK7, CD34, NCAPH, ESR1, CYP4A11, AKR7A3, PRC1, PHOSPHO2-KLHL23, CCT3, PLK1, ZNF143, CDT1, PCK1, ZBTB26, CDCA8, PRAM1, UXS1, TPX2, SNRPD1, DUSP12, RAD51, COLEC12, SLC71A2, TK1, DLGAP5, FBXO17, RHNO1, CYP2A7, UROC1, ITGA6, GPATCH4, SF3A2, RBM3, MCM8, TOMM6, CRYBB3, ATP6AP1, PCDHGA7, PLXNC1, TBC1D31, PACC1, TUBA1C, KIF2C, PLA2G15, NMB, ECM1, SNRPE, PSMB4, MARS2, NUP155, BYSL, LTBP4, KIN, NELFE, PABIR2, SYT9, SPTB, KNTC1, NEU1, PFDN2, KIF20A, SSR2, TEX10, GHR, UHRF1, CDH13, CDC45, GLS2, MID1IP1, SLC6A5, LPA, CACNA1A, KCNN2, BIRC5, CIDEB, ERLEC1, MTHFD1L, HMGB2, FCN3, SKA1, HOGA1, PRXL2C, ZNF132, SNRPD2, MCF2L2, SLC10A1, CTRC, H2AZ1, TRIP13, SYNGR4, CDK4, MAGOHB, KDM8, CBLN2, CKAP2, CLSPN, HNRNPLL, SLC23A2, FBRSL1, HAUS6, FANCE, EZH2, PSMG3, CADM3, ATAD5, CYP2C8, TIMM13, VPS54, SMCR8, E2F5, ARPC2, CALU, CCDC88A, CDK1, TUBG1, BOLA2B, CNOT10, CENPW, DNM1L, DNAJB5, DEDD, CEP55, CYP1A2, NUSAP1, DDX59, DESI2, SLC25A47, COL6A6, TREX2, CENPP, COG5, PHTF2, FMO3, CFAP107, CHML, SNRPB, CENPF, RECQL4, KIF18B, PTK2, SPSB4, ATP6V1C1, TPM3, RMI2, PSMC3IP, DUSP15, CYP2C19, TACC3, NUDT1, ZWINT, CCT2, EXO1, CCBE1, MSH2, GNMT, NUP107, CCDC120, SCARA5, DTL, CEP41, PPP1R14B, CPT2, SRP14, SPC25, TDG, TEAD4, GTSE1, SESN2, CENPL, TMC7, SDF2L1, PTMS, FBL, FOXM1, SPC24, BUD13, IKBIP, B3GNT7, CENPA, KIF18A, MND1, SDK2, CACNA1E, RAD54L, RIOX1, SETDB1, TRMT6, CNOT9, BRIX1, CYP4F8, B4GALT3, ALDH6A1, LBR, RRP36, OIP5, UGT2A1, CYP26A1, HMMR, URB2, ADNP2, ESM1, PRIM1, MELK, STX6, GSTCD, MAD2L1, GRAMD1C, DIPK2B, METTL6, KPNA2, TSN, MAP4K4, MRPL58, GRPEL2, CYP4V2, OR10H2, EEF1D, STEAP3, TEDC2, SERPING1, MTFR2, PVALB, KIFC1, CYP2B6

Column: mmc4.xlsx-Sheet1-gene
Genes (9): TEAD4, CENPH, BIRC5, TPM3, CKAP2, SDF2L1, UBE2T, PBK, PAK1IP1
